Paper: PMC4919214
Gene lists read by software from the paper's tables and supplementary files (Rummagene). Names were converted to human gene symbols, whatever the organism studied; row order is not kept.

Column: v1.xml-Table_1-Gene_name
Genes (14): SLC1A5, SLC38A1, SLC38A2, SLC38A3, SLC38A5, SLC38A7, SLC38A8, SLC6A14, SLC6A19, SLC7A5, SLC7A6, SLC7A7, SLC7A8, SLC7A9
